Paper: PMC3943920
Gene lists read by software from the paper's tables and supplementary files (Rummagene). Names were converted to human gene symbols, whatever the organism studied; row order is not kept.

Column: v1.xml-Table_2-Unnamed_2
Genes (12): PRRX1 SPI1 ZFHX3 IL6R IRS1 MEF2C NIPAL4 ADAM19 HECTD4 JAG1 CAV1 IGF1
